Paper: PMC13582294 (part 2 of 2)
Source: Rummagene, which extracts columns of genes from supplementary tables. Genes are given as human symbols even where the study used another organism, and not in the table's order.

Column: 11626_2025_1113_MOESM10_ESM.xlsx-Top1000GenesP26-Human_Gene_Name
Genes (559): AARS1, ABCC11, ACADM, ACP1, ACTB, ACVRL1, AEBP1, AHCY, AKR1B1, ALDOA, ANGPTL1, ANGPTL4, ANTXR2, ANXA1, ANXA11, ANXA13, ANXA2, ANXA4, ANXA5, ANXA8, APLP2, APMAP, APP, ARF5, ARG2, ARL6IP5, ARPC1A, ARPC1B, ARPC3, ARVCF, ATF3, ATF4, ATL3, ATP1B1, ATP5F1A, ATP5F1B, ATP5F1C, ATP5MGL, ATP5PB, ATP5PD, ATP5PO, BCAP31, BCCIP, BGN, BIRC3, BMP6, BRK1, BSG, BTF3, BTG2, C18orf32, C1QTNF1, C1QTNF12, C5orf15, C7orf57, CALD1, CALM2, CALML3, CALU, CANX, CAP1, CAPG, CAPN11, CAPN2, CAPNS1, CAPNS2, CAPZB, CAST, CAVIN2, CBFB, CBR1, CBS, CBX3, CCN1, CCN2, CCN4, CCNG1, CCT4, CCT5, CCT7, CCT8, CD22, CD34, CD63, CD81, CD82, CD99, CDH11, CDV3, CEBPD, CFL1, CFL2, CHAC1, CHCHD2, CLEC4F, CLIC4, CLSPN, CLTA, CLU, CMTM7, CNBP, CNN3, CNP, COG4, COL10A1, COL11A2, COL1A1, COL22A1, COL26A1, COL27A1, COL5A2, COL6A1, COL6A2, COL8A2, COLEC12, COPA, COPE, COPZ2, COTL1, COX4I1, COX5B, COX6A2, COX7C, COXFA4, CRTAP, CSDE1, CSRP1, CST3, CST8, CSTB, CTHRC1, CTNNB1, CTSB, CTSD, CTSZ, CXCL12, CYB5R3, DAP, DAPL1, DBI, DCTN2, DDIT4, DDOST, DDX21, DERL1, DLX3, DYNLL1, ECM1, ECM2, EDF1, EEF1B2, EEF1D, EEF1G, EFEMP2, EGR4, EIF1, EIF1AX, EIF2S2, EIF2S3, EIF3CL, EIF3D, EIF3F, EIF3G, EIF3I, EIF3M, ELMO1, ELOC, EML2, EMP3, ENO1, ENPP1, EPS15, ESYT2, ETFA, FAH, FAU, FBXO2, FGFBP1, FGFBP2, FHL3, FIS1, FKBP10, FKBP14, FKBP2, FKBP7, FKBP9, FLNA, FN1, FOSB, FOSL2, FSTL1, FTH1, FURIN, G6PD, GAPDHS, GARS1, GCA, GDI2, GGCX, GJA1, GLT8D1, GLUD2, GLUL, GPC1, GPC6, GPM6B, GSN, GSR, GSTO1, GSTP1, GSTT2B, GULP1, H1-0, H1-10, H2AZ1, H3-3A, HAGH, HDLBP, HES5, HGD, HINT1, HM13, HMGB1, HMGB2, HMGB3, HNRNPA0, HOXB9, HPD, HSP90AB1, HSP90B1, HSPA5, HSPA8, HSPB9, HYAL4, HYPK, ID1, IDH2, IDH3G, IFITM5, INSC, INSIG1, ISCU, ITGA10, ITGAV, ITGB1, ITGB3, ITM2B, JUNB, JUP, KANK4, KARS1, KDELR2, KLF17, LAMP1, LAMP2, LAPTM4A, LDHB, LGALS3, LMAN1, LMNA, LOX, LOXL3, LOXL4, LRRC17, LRRC18, LTBP3, LUM, MAFF, MAMDC2, MAML1, MARCKS, MAT2A, MCL1, MDH1, MDK, ME3, MEDAG, MEF2C, MESD, MFGE8, MID1, MMP14, MMP2, MRC2, MSN, MTERF3, MTPN, MXRA8, MYDGF, MYH9, MYL12A, MYL6, MYL9, NAGA, NAP1L1, NARS1, NBL1, NCAM1, NCEH1, NDFIP1, NDUFA3, NDUFB10, NDUFS5, NDUFV3, NHSL3, NME1, NMRK2, NPC2, NR4A1, NSA2, NT5E, NUAK1, NUCB1, NUCB2, NUPR1, OAZ1, OLFML1, OSTC, OTUD1, P3H3, P4HA1, P4HA2, P4HB, PABPC1L2A, PAPLN, PARVA, PCDH12, PCOLCE, PDGFRL, PDIA3, PDIA4, PDIA6, PDLIM1, PFN1, PFN2, PGK2, PGRMC1, PHGDH, PHLDA2, PHOSPHO1, PKM, PKP3, PLAT, PLOD1, PLOD2, PLOD3, PLP2, PLPP1, PLXDC1, PMP22, POMP, PON3, PPIA, PPP1CB, PRDX1, PRDX4, PRDX5, PRKCSH, PROM1, PROZ, PRRX1, PSAP, PSMA3, PSMA5, PSMB1, PSMB3, PSMB4, PSMB7, PSMC3, PSMC5, PSMD1, PTGR1, QDPR, RAB2A, RABAC1, RACK1, RAN, RBX1, RECK, REEP5, RELT, RHBDF1, RND3, ROMO1, RPL10A, RPL10L, RPL11, RPL12, RPL13, RPL13A, RPL14, RPL15, RPL17, RPL18, RPL18A, RPL19, RPL21, RPL22, RPL22L1, RPL23, RPL24, RPL26, RPL27, RPL27A, RPL28, RPL29, RPL3, RPL30, RPL31, RPL34, RPL35, RPL35A, RPL37, RPL38, RPL39, RPL4, RPL5, RPL7, RPL7A, RPL8, RPL9, RPLP0, RPLP1, RPLP2, RPN1, RPN2, RPS12, RPS13, RPS14, RPS15, RPS16, RPS17, RPS19, RPS2, RPS20, RPS21, RPS24, RPS28, RPS29, RPS3A, RPS4Y1, RPS5, RPS7, RPS8, RPS9, RPSA2, RRBP1, RSL24D1, RSU1, RTN4, RUNX3, S100A13, S100A16, S100G, S1PR1, SARS1, SDC2, SDC3, SDCBP2, SEC24D, SEC61A1, SEC61B, SELENBP1, SELENOF, SELENOM, SELENOT, SEM1, SEPTIN2, SEPTIN7, SEPTIN9, SERBP1, SERINC1, SERP1, SERPINB8, SERPINE2, SERPINF1, SERPINH1, SF3B5, SFN, SGCE, SH3BGRL, SLC1A5, SLC25A3, SLC25A6, SLC29A1, SLC2A13, SLC36A3, SLC44A2, SLC4A2, SLC6A6, SLC75A1, SLIT1, SMC4, SMDT1, SND1, SNRPB, SNX3, SOD1, SP7, SPACA4, SPARC, SPON1, SPPL2A, SPTBN1, SQSTM1, SRD5A2, SSPN, SSR2, SSR3, SSR4, STEAP1B, STT3A, SURF4, SYAP1, TAGLN, TAX1BP1, TCP1, TGFBR2, THBS1, THBS2, THRAP3, TIMP2, TIMP3, TLN1, TMED10, TMED2, TMED3, TMED9, TMEM258, TMEM59, TMTC2, TNFRSF1B, TPM1, TPM3, TPM4, TSC22D3, TSPAN4, TSPAN6, TSPAN9, TSTD1, TTC36, TXN, TXNDC5, TXNIP, TYMP, UBN2, UFM1, UQCR10, UQCRB, VCP, VDAC3, VKORC1, WBP2NL, XBP1, YBX1, YIF1A, YWHAB, ZFP36L1, ZNF706

Column: 11626_2025_1113_MOESM10_ESM.xlsx-Top1000GenesP26-Human_Gene_ID
Genes (557): AARS1, ABCC11, ACADM, ACP1, ACTB, ACVRL1, AEBP1, AHCY, AKR1B1, ALDOA, ANGPTL1, ANGPTL4, ANTXR2, ANXA1, ANXA11, ANXA13, ANXA2, ANXA4, ANXA5, ANXA8, APLP2, APMAP, APP, ARF5, ARG2, ARL6IP5, ARPC1A, ARPC1B, ARPC3, ARVCF, ATF3, ATF4, ATL3, ATP1B1, ATP5F1A, ATP5F1B, ATP5F1C, ATP5MGL, ATP5PB, ATP5PD, ATP5PO, BCAP31, BCCIP, BGN, BIRC3, BMP6, BRK1, BSG, BTF3, BTG2, C18orf32, C1QTNF1, C1QTNF12, C5orf15, C7orf57, CALD1, CALM2, CALML3, CALU, CANX, CAP1, CAPG, CAPN11, CAPN2, CAPNS1, CAPNS2, CAPZB, CAVIN2, CBFB, CBR1, CBS, CBX3, CCN1, CCN2, CCN4, CCNG1, CCT4, CCT5, CCT7, CCT8, CD22, CD34, CD63, CD81, CD82, CD99, CDH11, CDV3, CEBPD, CFL1, CFL2, CHAC1, CHCHD2, CLEC4F, CLIC4, CLSPN, CLTA, CLU, CMTM7, CNBP, CNN3, CNP, COG4, COL10A1, COL11A2, COL1A1, COL22A1, COL26A1, COL27A1, COL5A2, COL6A1, COL6A2, COL8A2, COLEC12, COPA, COPE, COPZ2, COTL1, COX4I1, COX5B, COX6A2, COX7C, COXFA4, CRTAP, CSDE1, CSRP1, CST3, CST8, CSTB, CTHRC1, CTNNB1, CTSB, CTSD, CTSZ, CXCL12, CYB5R3, DAP, DAPL1, DBI, DCTN2, DDIT4, DDOST, DDX21, DERL1, DLX3, DYNLL1, ECM1, ECM2, EDF1, EEF1B2, EEF1D, EEF1G, EFEMP2, EGR4, EIF1, EIF1AX, EIF2S2, EIF2S3, EIF3CL, EIF3D, EIF3F, EIF3G, EIF3I, EIF3M, ELMO1, ELOC, EML2, EMP3, ENO1, ENPP1, EPS15, ESYT2, ETFA, FAH, FAU, FBXO2, FGFBP1, FGFBP2, FHL3, FIS1, FKBP10, FKBP14, FKBP2, FKBP7, FKBP9, FLNA, FN1, FOSB, FOSL2, FSTL1, FTH1, FURIN, G6PD, GAPDHS, GARS1, GCA, GDI2, GGCX, GJA1, GLT8D1, GLUD2, GLUL, GPC1, GPC6, GPM6B, GSN, GSR, GSTO1, GSTP1, GSTT2B, GULP1, H1-0, H1-10, H2AZ1, H3-3A, HAGH, HDLBP, HES5, HGD, HINT1, HM13, HMGB1, HMGB2, HMGB3, HNRNPA0, HOXB9, HPD, HSP90AB1, HSP90B1, HSPA5, HSPA8, HSPB9, HYAL4, HYPK, ID1, IDH2, IDH3G, IFITM5, INSC, INSIG1, ISCU, ITGA10, ITGAV, ITGB1, ITGB3, ITM2B, JUNB, JUP, KANK4, KARS1, KDELR2, KLF17, LAMP1, LAMP2, LAPTM4A, LDHB, LGALS3, LMAN1, LMNA, LOX, LOXL3, LOXL4, LRRC17, LRRC18, LTBP3, LUM, MAFF, MAMDC2, MAML1, MARCKS, MAT2A, MCL1, MDH1, MDK, ME3, MEDAG, MEF2C, MESD, MFGE8, MID1, MMP14, MMP2, MRC2, MSN, MTERF3, MTPN, MXRA8, MYDGF, MYH9, MYL12A, MYL6, MYL9, NAGA, NAP1L1, NARS1, NCAM1, NCEH1, NDFIP1, NDUFA3, NDUFB10, NDUFS5, NDUFV3, NHSL3, NME1, NMRK2, NPC2, NR4A1, NSA2, NT5E, NUAK1, NUCB1, NUCB2, NUPR1, OAZ1, OLFML1, OSTC, OTUD1, P3H3, P4HA1, P4HA2, P4HB, PABPC1L2A, PAPLN, PARVA, PCDH12, PCOLCE, PDGFRL, PDIA3, PDIA4, PDIA6, PDLIM1, PFN1, PFN2, PGK2, PGRMC1, PHGDH, PHLDA2, PHOSPHO1, PKM, PKP3, PLAT, PLOD1, PLOD2, PLOD3, PLP2, PLPP1, PLXDC1, PMP22, POMP, PON3, PPIA, PPP1CB, PRDX1, PRDX4, PRDX5, PRKCSH, PROM1, PROZ, PRRX1, PSAP, PSMA3, PSMA5, PSMB1, PSMB3, PSMB4, PSMB7, PSMC3, PSMC5, PSMD1, PTGR1, QDPR, RAB2A, RABAC1, RACK1, RAN, RBX1, RECK, REEP5, RELT, RHBDF1, RND3, ROMO1, RPL10A, RPL10L, RPL11, RPL12, RPL13, RPL13A, RPL14, RPL15, RPL17, RPL18, RPL18A, RPL19, RPL21, RPL22, RPL22L1, RPL23, RPL24, RPL26, RPL27, RPL27A, RPL28, RPL29, RPL3, RPL30, RPL31, RPL34, RPL35, RPL35A, RPL37, RPL38, RPL39, RPL4, RPL5, RPL7, RPL7A, RPL8, RPL9, RPLP0, RPLP1, RPLP2, RPN1, RPN2, RPS12, RPS13, RPS14, RPS15, RPS16, RPS17, RPS19, RPS2, RPS20, RPS21, RPS24, RPS28, RPS29, RPS3A, RPS4Y1, RPS5, RPS7, RPS8, RPS9, RPSA2, RRBP1, RSL24D1, RSU1, RTN4, RUNX3, S100A13, S100A16, S100G, S1PR1, SARS1, SDC2, SDC3, SDCBP2, SEC24D, SEC61A1, SEC61B, SELENBP1, SELENOF, SELENOM, SELENOT, SEM1, SEPTIN2, SEPTIN7, SEPTIN9, SERBP1, SERINC1, SERP1, SERPINB8, SERPINE2, SERPINF1, SERPINH1, SF3B5, SFN, SGCE, SH3BGRL, SLC1A5, SLC25A3, SLC25A6, SLC29A1, SLC2A13, SLC36A3, SLC44A2, SLC4A2, SLC6A6, SLC75A1, SLIT1, SMC4, SMDT1, SND1, SNRPB, SNX3, SOD1, SP7, SPACA4, SPARC, SPON1, SPPL2A, SPTBN1, SQSTM1, SRD5A2, SSPN, SSR2, SSR3, SSR4, STEAP1B, STT3A, SURF4, SYAP1, TAGLN, TAX1BP1, TCP1, TGFBR2, THBS1, THBS2, THRAP3, TIMP2, TIMP3, TLN1, TMED10, TMED2, TMED3, TMED9, TMEM258, TMEM59, TMTC2, TNFRSF1B, TPM1, TPM3, TPM4, TSC22D3, TSPAN4, TSPAN6, TSPAN9, TSTD1, TTC36, TXN, TXNDC5, TXNIP, TYMP, UBN2, UFM1, UQCR10, UQCRB, VCP, VDAC3, VKORC1, WBP2NL, XBP1, YBX1, YIF1A, YWHAB, ZFP36L1, ZNF706

Column: 11626_2025_1113_MOESM11_ESM.xlsx-Genes_In_Common_1-Human_Gene_Name
Genes (406): ABCC11, ACP1, ACTB, ACVRL1, AEBP1, AHCY, AKR1B1, ALDOA, ANGPTL1, ANXA1, ANXA11, ANXA13, ANXA2, ANXA4, ANXA5, ANXA8, APP, ARF5, ARL6IP5, ARPC1A, ARPC1B, ARPC3, ATF4, ATL3, ATP5F1A, ATP5F1B, ATP5F1C, ATP5MGL, ATP5PB, ATP5PD, ATP5PO, BCAP31, BGN, BIRC3, BSG, BTF3, C18orf32, C1QTNF12, C7orf57, CALD1, CALM2, CALML3, CALU, CANX, CAP1, CAPG, CAPN11, CAPNS1, CAPNS2, CAPZB, CAST, CAVIN2, CBS, CBX3, CCN1, CCN2, CCNG1, CCT4, CCT5, CCT7, CCT8, CD34, CD63, CD81, CD99, CDH11, CDV3, CFL1, CFL2, CHAC1, CHCHD2, CLEC4F, CLIC4, CLSPN, CLU, CMTM7, CNBP, CNN3, CNP, COG4, COL1A1, COL6A1, COL6A2, COL8A2, COLEC12, COPE, COTL1, COX4I1, COX5B, COX6A2, COX7C, COXFA4, CRTAP, CSDE1, CSRP1, CST3, CST8, CSTB, CTHRC1, CTNNB1, CTSB, CTSD, CTSZ, CYB5R3, DAP, DAPL1, DBI, DCTN2, DDOST, DDX21, DERL1, DLX3, DYNLL1, ECM1, ECM2, EDF1, EEF1B2, EEF1D, EEF1G, EFEMP2, EIF1, EIF1AX, EIF2S2, EIF3CL, EIF3F, EIF3I, EIF3M, ELOC, EML2, ENO1, EPS15, ESYT2, ETFA, FAH, FAU, FBXO2, FGFBP2, FHL3, FKBP10, FKBP2, FKBP7, FKBP9, FLNA, FN1, FSTL1, FTH1, GAPDHS, GARS1, GDI2, GLT8D1, GLUD2, GLUL, GPC1, GPC6, GPM6B, GSN, GSR, GSTO1, GSTP1, GSTT2B, GULP1, H1-0, H1-10, H2AZ1, HDLBP, HES5, HGD, HINT1, HMGB1, HMGB2, HNRNPA0, HOXB9, HPD, HSP90AB1, HSP90B1, HSPA5, HSPA8, HYAL4, HYPK, ID1, IDH2, INSC, INSIG1, ITGA10, ITGAV, ITGB1, ITM2B, JUNB, JUP, KDELR2, LDHB, LGALS3, LMNA, LOX, LTBP3, LUM, MAML1, MARCKS, MAT2A, MCL1, MDH1, MDK, MESD, MFGE8, MID1, MMP14, MMP2, MSN, MTERF3, MTPN, MYDGF, MYH9, MYL12A, MYL6, MYL9, NAP1L1, NDUFB10, NDUFS5, NDUFV3, NME1, NMRK2, NPC2, NSA2, NT5E, NUCB2, NUPR1, OAZ1, OSTC, P4HA1, P4HA2, P4HB, PABPC1L2A, PCOLCE, PDIA3, PDIA4, PDIA6, PDLIM1, PFN1, PFN2, PGK2, PHGDH, PHLDA2, PKM, PLAT, PLOD1, PLOD2, PLOD3, PLP2, POMP, PPIA, PPP1CB, PRDX1, PRDX5, PRRX1, PSAP, PSMA3, PSMA5, PSMB1, PSMB3, PSMB4, PSMB7, PSMC3, PSMC5, PSMD1, PTGR1, QDPR, RAB2A, RABAC1, RACK1, RAN, RBX1, RECK, REEP5, ROMO1, RPL10A, RPL10L, RPL11, RPL12, RPL13, RPL13A, RPL14, RPL15, RPL17, RPL18, RPL18A, RPL19, RPL21, RPL22, RPL22L1, RPL23, RPL24, RPL26, RPL27, RPL27A, RPL28, RPL29, RPL3, RPL30, RPL31, RPL34, RPL35, RPL35A, RPL37, RPL38, RPL39, RPL4, RPL5, RPL7, RPL7A, RPL8, RPL9, RPLP0, RPLP1, RPLP2, RPN1, RPN2, RPS12, RPS13, RPS14, RPS15, RPS16, RPS17, RPS19, RPS2, RPS20, RPS21, RPS24, RPS28, RPS3A, RPS4Y1, RPS5, RPS7, RPS8, RPS9, RPSA2, RSL24D1, RSU1, RTN4, S100A13, S100A16, S100G, SDC2, SDC3, SDCBP2, SEC61A1, SELENBP1, SELENOF, SEPTIN2, SEPTIN7, SEPTIN9, SERBP1, SERINC1, SERPINB8, SERPINF1, SERPINH1, SFN, SH3BGRL, SLC1A5, SLC25A3, SLC25A6, SLC2A13, SLC44A2, SLC6A6, SLC75A1, SMDT1, SND1, SNRPB, SNX3, SOD1, SPACA4, SPARC, SPON1, SPPL2A, SPTBN1, SSPN, SSR2, SSR3, SSR4, STT3A, SURF4, TAGLN, TCP1, THBS1, THBS2, TIMP2, TIMP3, TMED10, TMED3, TMED9, TMEM258, TPM1, TPM3, TPM4, TSPAN4, TSTD1, TXN, TXNDC5, UBN2, UQCRB, VCP, VDAC3, XBP1, YBX1, YWHAB, ZFP36L1, ZNF706

Column: 11626_2025_1113_MOESM11_ESM.xlsx-Genes_In_Common_1-Human_Gene_ID
Genes (405): ABCC11, ACP1, ACTB, ACVRL1, AEBP1, AHCY, AKR1B1, ALDOA, ANGPTL1, ANXA1, ANXA11, ANXA13, ANXA2, ANXA4, ANXA5, ANXA8, APP, ARF5, ARL6IP5, ARPC1A, ARPC1B, ARPC3, ATF4, ATL3, ATP5F1A, ATP5F1B, ATP5F1C, ATP5MGL, ATP5PB, ATP5PD, ATP5PO, BCAP31, BGN, BIRC3, BSG, BTF3, C18orf32, C1QTNF12, C7orf57, CALD1, CALM2, CALML3, CALU, CANX, CAP1, CAPG, CAPN11, CAPNS1, CAPNS2, CAPZB, CAVIN2, CBS, CBX3, CCN1, CCN2, CCNG1, CCT4, CCT5, CCT7, CCT8, CD34, CD63, CD81, CD99, CDH11, CDV3, CFL1, CFL2, CHAC1, CHCHD2, CLEC4F, CLIC4, CLSPN, CLU, CMTM7, CNBP, CNN3, CNP, COG4, COL1A1, COL6A1, COL6A2, COL8A2, COLEC12, COPE, COTL1, COX4I1, COX5B, COX6A2, COX7C, COXFA4, CRTAP, CSDE1, CSRP1, CST3, CST8, CSTB, CTHRC1, CTNNB1, CTSB, CTSD, CTSZ, CYB5R3, DAP, DAPL1, DBI, DCTN2, DDOST, DDX21, DERL1, DLX3, DYNLL1, ECM1, ECM2, EDF1, EEF1B2, EEF1D, EEF1G, EFEMP2, EIF1, EIF1AX, EIF2S2, EIF3CL, EIF3F, EIF3I, EIF3M, ELOC, EML2, ENO1, EPS15, ESYT2, ETFA, FAH, FAU, FBXO2, FGFBP2, FHL3, FKBP10, FKBP2, FKBP7, FKBP9, FLNA, FN1, FSTL1, FTH1, GAPDHS, GARS1, GDI2, GLT8D1, GLUD2, GLUL, GPC1, GPC6, GPM6B, GSN, GSR, GSTO1, GSTP1, GSTT2B, GULP1, H1-0, H1-10, H2AZ1, HDLBP, HES5, HGD, HINT1, HMGB1, HMGB2, HNRNPA0, HOXB9, HPD, HSP90AB1, HSP90B1, HSPA5, HSPA8, HYAL4, HYPK, ID1, IDH2, INSC, INSIG1, ITGA10, ITGAV, ITGB1, ITM2B, JUNB, JUP, KDELR2, LDHB, LGALS3, LMNA, LOX, LTBP3, LUM, MAML1, MARCKS, MAT2A, MCL1, MDH1, MDK, MESD, MFGE8, MID1, MMP14, MMP2, MSN, MTERF3, MTPN, MYDGF, MYH9, MYL12A, MYL6, MYL9, NAP1L1, NDUFB10, NDUFS5, NDUFV3, NME1, NMRK2, NPC2, NSA2, NT5E, NUCB2, NUPR1, OAZ1, OSTC, P4HA1, P4HA2, P4HB, PABPC1L2A, PCOLCE, PDIA3, PDIA4, PDIA6, PDLIM1, PFN1, PFN2, PGK2, PHGDH, PHLDA2, PKM, PLAT, PLOD1, PLOD2, PLOD3, PLP2, POMP, PPIA, PPP1CB, PRDX1, PRDX5, PRRX1, PSAP, PSMA3, PSMA5, PSMB1, PSMB3, PSMB4, PSMB7, PSMC3, PSMC5, PSMD1, PTGR1, QDPR, RAB2A, RABAC1, RACK1, RAN, RBX1, RECK, REEP5, ROMO1, RPL10A, RPL10L, RPL11, RPL12, RPL13, RPL13A, RPL14, RPL15, RPL17, RPL18, RPL18A, RPL19, RPL21, RPL22, RPL22L1, RPL23, RPL24, RPL26, RPL27, RPL27A, RPL28, RPL29, RPL3, RPL30, RPL31, RPL34, RPL35, RPL35A, RPL37, RPL38, RPL39, RPL4, RPL5, RPL7, RPL7A, RPL8, RPL9, RPLP0, RPLP1, RPLP2, RPN1, RPN2, RPS12, RPS13, RPS14, RPS15, RPS16, RPS17, RPS19, RPS2, RPS20, RPS21, RPS24, RPS28, RPS3A, RPS4Y1, RPS5, RPS7, RPS8, RPS9, RPSA2, RSL24D1, RSU1, RTN4, S100A13, S100A16, S100G, SDC2, SDC3, SDCBP2, SEC61A1, SELENBP1, SELENOF, SEPTIN2, SEPTIN7, SEPTIN9, SERBP1, SERINC1, SERPINB8, SERPINF1, SERPINH1, SFN, SH3BGRL, SLC1A5, SLC25A3, SLC25A6, SLC2A13, SLC44A2, SLC6A6, SLC75A1, SMDT1, SND1, SNRPB, SNX3, SOD1, SPACA4, SPARC, SPON1, SPPL2A, SPTBN1, SSPN, SSR2, SSR3, SSR4, STT3A, SURF4, TAGLN, TCP1, THBS1, THBS2, TIMP2, TIMP3, TMED10, TMED3, TMED9, TMEM258, TPM1, TPM3, TPM4, TSPAN4, TSTD1, TXN, TXNDC5, UBN2, UQCRB, VCP, VDAC3, XBP1, YBX1, YWHAB, ZFP36L1, ZNF706
